Paper: PMC12807481
Gene lists read by software from the paper's tables and supplementary files (Rummagene). Names were converted to human gene symbols, whatever the organism studied; row order is not kept.

Column: jci-136-181943-s195.xlsx-Suppl_Table_2-Supplementary_Table_2_SCF_gene_expression_volcano_plot_Fig_2a
Genes (73): BTRC, CCNF, CUL1, CUL2, CUL3, CUL4A, CUL4B, CUL5, CUL9, FBH1, FBXL12, FBXL13, FBXL14, FBXL15, FBXL16, FBXL17, FBXL18, FBXL2, FBXL20, FBXL22, FBXL3, FBXL4, FBXL5, FBXL6, FBXL7, FBXL8, FBXO10, FBXO11, FBXO15, FBXO16, FBXO2, FBXO21, FBXO22, FBXO24, FBXO25, FBXO27, FBXO28, FBXO3, FBXO30, FBXO31, FBXO32, FBXO33, FBXO34, FBXO36, FBXO38, FBXO39, FBXO4, FBXO40, FBXO41, FBXO42, FBXO43, FBXO44, FBXO45, FBXO46, FBXO5, FBXO6, FBXO7, FBXO8, FBXO9, FBXW10, FBXW10B, FBXW11, FBXW12, FBXW2, FBXW4, FBXW5, FBXW7, FBXW8, FBXW9, KDM2A, KDM2B, SKP1, SKP2

Column: jci-136-181943-s195.xlsx-Suppl_Table_5-Supplementary_Table_5_Co-immunprecipitating_proteins_with_FLAG-FBXO11
Genes (57): ACTA2, ACTN2, BYSL, COPS2, CUL1, DDX21, ELOF1, FBL, FBXO11, FSAF1, GPRASP1, H1-5, HNRNPA0, HSD17B10, ILF2, ILF3, KPNA2, LONP1, MYBBP1A, MYH1, MYH3, MYH4, NACA, NPM1, NUCLEOLIN, NUP205, PLCD1, PRAME, RBIS, RBM14, RBM28, RBMX, RPL10, RPL10A, RPL11, RPL13A, RPL18A, RPL21, RPL27, RPL3, RPL30, RPL32, RPL34, RPL7, RPL7A, RPLP0, RPS15A, RPS24, RPS26, SKP1, STAU1, THAP5, TPM1, TRMT10C, UTP14A, VARS1, YBX1

Column: jci-136-181943-s195.xlsx-Suppl_Table_5-Unnamed_14
Genes (42): ABCF1, ACAT1, AIMP2, ARF4, BLVRB, BPNT1, C1QBP, CHD7, CLIC1, CLIC2, CLNS1A, CUL1, DEK, EEF1B2, FBXO11, FECH, GLO1, IDH3A, IDI1, LASP1, LONP1, LRRC37A2, MAT2A, METTL2B, NOA1, P4HA1, PFN1, PPIH, PSMB2, PSMD14, RPS12, SKP1, SREK1IP1, SRP9, STAMBP, TAGLN2, THAP5, TMED6, TXNDC17, UBE2M, YTHDC1, ZYX

Column: jci-136-181943-s195.xlsx-Suppl_Table_7-Supplemental_Table_7_Antibody_information_for_CD34_HSPC_differentiation_analysis
Genes (8): CD14, CD33, CD34, FUT4, GYPA, ITGA2B, ITGB3, TFRC

Column: jci-136-181943-s196.xlsx-Fig_S13-Unnamed_0
Genes (10): CEBPA, DNMT3A, IDH1, IDH2, NPM1, PTPN11, RUNX1, TET2, TP53, WT1
